Paper: PMC10957230
Gene lists read by software from the paper's tables and supplementary files (Rummagene). Names were converted to human gene symbols, whatever the organism studied; row order is not kept.

Column: eneuro-11-ENEURO.0120-23.2024.nxml-Table_1-Antigen
Genes (5): ELFN2 LRIT3 LRFN2 GPR179 TRPM1
